Paper: PMC11341439
Gene lists read by software from the paper's tables and supplementary files (Rummagene). Names were converted to human gene symbols, whatever the organism studied; row order is not kept.

Column: DataSheet_1.pdf-1-Unnamed_0
Genes (5): RPS16, RPS17, RPS18, RPS19, RPS20
